Gene lists read by software from the paper's tables and supplementary files (Rummagene). Names were converted to human gene symbols, whatever the organism studied; row order is not kept.

Genes (8): APOB VLDLR LPL SREBF1 PLIN1 PNPLA2 FASN ACOX1
Column: main.nxml--Unnamed_0
Caption: As presented in **Table 5**  Effects of a high-fat diet and BAs on hepatic gene expression involved in lipid metabolism on 35 dItems1,2FASNSREBP1PLIN1ATGLLPLCPT1aPPARαPPARγACOX1FATVLDLRAPOB

Paper: PMC10746564
